Paper: PMC12075076
Gene lists read by software from the paper's tables and supplementary files (Rummagene). Names were converted to human gene symbols, whatever the organism studied; row order is not kept.

Column: 262_2025_4045_MOESM2_ESM.pdf-3-IGHV1-69D
Genes (22): PRDX4, SEC11C, KDELR1, TNFRSF17, HM13, SDF2L1, SPAG4, ZBP1, JSRP1, CD79A, DERL3, LIME1, XBP1, LMAN1, RRBP1, ARSA, MYDGF, HERPUD1, SSR4, CRELD2, SELENOS, PIM2
